Gene lists read by software from the paper's tables and supplementary files (Rummagene). Names were converted to human gene symbols, whatever the organism studied; row order is not kept.

Genes (12): MIA3 SH3BGRL ALDH1A1 GNG10 LCN2 PHLPP1 PIK3CA GNB2 CD55 GAPDH DDIT4 CREB1
Column: pone.0087875.s006.docx-0-Gene
Caption: as an internal control. The primers used in the RT-PCR reactions are shown in **Table S1**  Primers used for RT-PCR reactions. (DOCX)  Click here for additional data file

Genes (7): MUC16 MUC1 MUC20 MUC2 MUC5B MUC15 MUC6
Column: pone.0087875.s007.docx-0-Unnamed_0
Caption: SAGE data, we analyzed the effects of mutated GNAS on expression of mucin genes (**Table S2**)  Mucin expression profiles in SAGE analysis. (DOCX)  Click here for additional data file

Paper: PMC3912139
